Paper: PMC12521086
Source: Rummagene, which extracts columns of genes from supplementary tables. Genes are given as human symbols even where the study used another organism, and not in the table's order.

Column: 12672_2025_3677_MOESM2_ESM.xlsx-Table_S1-Unnamed_1
Genes (348): UTP6 RPS6 TRMT1 TSPAN31 MRPS11 AICDA CTU2 IFIT5 WDR74 METTL4 TRDMT1 TRMT112 NAT10 TRIT1 THADA NAA10 FBL ELP6 PUS1 RAMAC GATAD1 DUS1L IDH3G NOP14 ENO1 ALKBH5 GAR1 ZC3H13 A1CF NUDT7 IGF2BP1 HNRNPA2B1 RPS7 NOLC1 TLE5 TRIB3 UTP18 UTP14A TET1 FTSJ1 NQO2 EIF4A1 PRPF40A LSM3 ETFB BID TRUB1 CDKAL1 TRMT13 UTP20 HSP90B1 DIMT1 THUMPD1 NOP2 NARF YTHDF2 YTHDF1 QTRT2 ADAR APOBEC3F TPR HNRNPC TP53RK NAA15 RBM15 NUDT16 RPS5 QTRT1 MOCS3 DDX47 FCF1 IMP3 FAM50A DCAF13 APOBEC3D NOL7 NOP58 SAP30BP APEH ABT1 DXO ADARB1 SRRM2 TRMU MAP2K2 ZNF593 NCBP3 NSUN7 CUEDC2 DHX37 PNO1 TTC3 NDUFA13 LSM1 NME6 MTX1 TST NHP2 LBHD1 NDUFB7 RPUSD2 HEATR1 LRPPRC RFC2 CYFIP1 UTP25 ALKBH1 AGO2 METTL5 ELAVL1 RPS14 LARP7 MRPL12 CTU1 ADAT2 DDX21 TPRKB UTP15 TRMT9B NOP9 EIF3D NUDT10 MTERF4 METTL3 TFB1M DDX49 APOBEC3B OSGEP NUDT21 TRMT11 NOP10 NUDT1 WDR43 SNRPB GON7 MRM3 ADAD2 EIF4G1 NSUN3 NAF1 DGCR6 WDR36 TET2 EIF4E1B NOL11 ADAD1 ALKBH8 SLBP APOBEC2 NUDT16L1 RRP9 ADARB2 PSMC3 MEPCE WDR3 VIRMA DCP2 NOC4L NCBP2 URM1 ELOB WDR45 METTL8 RBM15B NDUFS7 CBLL1 BHLHE40 ALYREF DDX52 NSUN4 CYC1 SNRPF ISCU WDR4 RPUSD4 CHMP2A CYFIP2 ELP2 PHGDH CMTR1 TRMT61A RUVBL2 RBM47 DEAF1 YTHDC1 SNU13 NOP53 YBX1 TBL3 NFS1 PUS7L DCPS SNRPD1 RPSA PUSL1 SNUPN ADA TRAPPC2L EIF4E2 TRMT5 DNTTIP2 PUS7 NUDT5 SCO2 ZCCHC4 WDR75 APOBEC3C TRUB2 ELP3 PUS10 NUDT12 HSD17B10 ALKBH4 YTHDF3 TRMT6 SPEN APOBEC3G NUDT4B EIF4E PDCD11 SNRPD2 MRPS12 LARP1 EIF4G3 FTO NSUN6 PUS3 DCXR RPUSD3 CHAF1A CMTR2 UQCRC1 SMC3 EIF3G TRMT44 ADAT1 WDR46 TRMT10A CPSF7 BUD23 WTAP UBXN6 RCL1 ELP4 BMS1 SNRPG NOL6 ADAT3 RNGTT DKC1 MRTO4 MPHOSPH10 ELP1 RPUSD1 JMJD6 HNRNPA1 NSUN2 MYG1 ACBD3 THG1L PPIB RPS2 NDUFS8 METTL6 RRP7A POLR2L TRMT61B GTPBP3 DLEC1 EXOSC4 UTP11 TACO1 RRP36 NCK1 TYW1 SNRPD3 PRORP NUDT11 TYW2 TET3 MRM2 NCBP2L AP2S1 PPP1R7 TCOF1 FLII ALKBH3 FBLL1 SNRPE APOBEC1 MRM1 NCBP1 MTO1 GEMIN5 METTL14 PWP2 BCDIN3D TGS1 TYW3 PCIF1 APRT METTL15 EIF4E3 RBMX TRMT2A METTL2B IMP4 RPS9 APOBEC3A TRMT2B EDF1 EPRS1 FAHD2A KRR1 IGF2BP3 LAGE3 UFC1 APOBEC3H PSMC5 FMR1 ELP5 MRPL23 NUDT3 TYW5 PDXK TRMT10C UTP14C NOP56 PITRM1 EMG1 NPM1 LCMT2 EEF1D CDK5RAP1 UTP3 NT5DC2 MIF4GD YTHDC2 IGF2BP2 CPSF6 RNMT HMOX2 UTP4 BAZ1A NUDT4 DUS2 TSR3 METTL1

Column: 12672_2025_3677_MOESM2_ESM.xlsx-Table_S2-Table_S2_NSCLC_vs_Normal_DESeq2
Genes (115): TRMT2A CPSF6 DHX37 CHAF1A RFC2 RAMAC NT5DC2 HSD17B10 NCBP2 LRPPRC TCOF1 NOP56 PUSL1 MRTO4 PUS7 HNRNPC MTX1 IMP4 EXOSC4 ADA HEATR1 DDX49 TRMT1 UTP4 RPS2 TRMT6 LSM1 ADARB1 NOL6 NDUFS8 MPHOSPH10 RPUSD1 NUDT11 METTL5 RPS7 TRMT112 DUS1L PUS1 MRPS12 WDR46 METTL8 METTL1 LAGE3 EIF4E3 APRT GTPBP3 SLBP IGF2BP2 RUVBL2 CTU2 WDR43 NAT10 APOBEC3B SNRPE NOC4L RRP36 HSP90B1 SNRPG EPRS1 ENO1 TRIB3 FTSJ1 NOL11 PHGDH NAA10 SNRPD3 UTP25 NOP58 IFIT5 MRM2 TPRKB MRPL12 EIF4G1 TRUB2 NOP2 BUD23 TET3 TACO1 CYC1 SNRPD2 NUDT1 DCPS DCAF13 RPS5 UTP14A IGF2BP3 UTP6 NARF MRM1 WDR4 NOLC1 FBL ALYREF WDR74 NFS1 QTRT1 SNRPB WDR3 PNO1 UTP18 NHP2 TRIT1 NSUN2 WDR75 IGF2BP1 CYFIP2 TRMU TRMT61B PPIB BID SNRPD1 SNRPF NPM1 PDCD11 DKC1

Column: 12672_2025_3677_MOESM2_ESM.xlsx-Table_S4-Table_S4_Spearman_correlation_analysis_between_RM_score_with_immune_checkpoint_gene_expression
Genes (67): HLA-DQA1 HLA-A TNFRSF18 BTN3A1 KIR3DL1 HLA-DRA TDO2 BTN2A1 TIGIT HLA-DPB1 ICOS ICOSLG KIR3DL3 CD274 PDCD1LG2 BTNL9 CD40 TNFSF4 TNFSF14 HLA-DRB1 CD209 CD80 HLA-DMA HLA-C HAVCR2 PDCD1 TNFRSF14 BTLA HLA-DOB CD47 LGALS9 CEACAM1 KIR2DL3 SIRPA HLA-DRB5 CD86 TNFRSF4 HLA-G HLA-DQB1 CD70 TNFRSF9 HLA-B ADORA2A TNFSF18 CD226 CD160 VTCN1 CTLA4 HLA-DPA1 CD96 IDO1 BTNL3 HLA-F LAG3 KIR2DL1 CD28 CD27 HLA-DOA PVR HLA-DMB KIR2DL4 HLA-E TNFSF9 CD276 CD40LG KIR3DL2 BTN2A2

Column: 12672_2025_3677_MOESM2_ESM.xlsx-Table_S6-Table_S6_Spearman_correlation_analysis_between_LINC02253_with_RM_genes
Genes (175): HNRNPA1 NSUN2 POLR2L UQCRC1 UTP11 TFB1M CPSF7 APOBEC3A FAHD2A NAT10 METTL14 ELAVL1 SNRPD1 TRMU FTSJ1 TCOF1 MRPS12 NOLC1 APEH WTAP NUDT1 NUDT11 MTO1 PNO1 PCIF1 TRIT1 RRP36 PPP1R7 NUDT12 HEATR1 SNRPF SNUPN CTU1 PUS7L DLEC1 APOBEC3C DDX47 MTERF4 IGF2BP2 IMP4 THUMPD1 NCBP2 ALKBH3 APOBEC2 NUDT3 IGF2BP3 NT5DC2 TSPAN31 CHAF1A QTRT2 NOP2 TGS1 ADAD2 RBMX HSD17B10 NSUN7 TRUB1 PSMC3 SNRPD3 PUS7 EMG1 NCBP2L ELP4 SLBP METTL8 PDCD11 EXOSC4 IMP3 NOP56 IGF2BP1 MRTO4 BMS1 TET3 METTL1 HSP90B1 RAMAC MRPS11 GTPBP3 TRMT61B ADAT2 TRMT1 HNRNPC TET1 TRMT11 RPS7 NOL11 LSM1 SNRPE NUDT10 CYC1 AGO2 TYW2 KRR1 ABT1 NME6 NOP58 TET2 FLII BID EIF3D ELP1 UTP4 APOBEC3F SNRPB DCAF13 WDR75 LRPPRC RBM47 DDX49 WDR43 EIF4E1B PRPF40A TTC3 SMC3 ISCU WDR3 SNU13 NCK1 CYFIP1 SPEN RRP7A ADARB1 EIF4G1 RFC2 YBX1 NSUN3 HNRNPA2B1 TRMT2A NAA15 ALYREF METTL5 FCF1 TP53RK MPHOSPH10 PSMC5 SNRPG DUS2 NOP53 APOBEC3B NOC4L FBLL1 TRMT112 CYFIP2 UFC1 NCBP1 SNRPD2 EIF4E3 TRIB3 NOP10 PDXK NFS1 DDX21 WDR4 UTP18 MOCS3 PHGDH NUDT21 BCDIN3D WDR74 FBL RUVBL2 TRMT6 TRMT10C TPRKB CPSF6 AP2S1 RPUSD2 PUS1 MRPL12 LCMT2 ADA DHX37 DKC1 RNGTT IFIT5

Column: 12672_2025_3677_MOESM2_ESM.xlsx-Table_S7-Table_S7_Identification_of_RM-related_gene_signature_in_two_clusters; 12672_2025_3677_MOESM2_ESM.xlsx-Table_S7-Unnamed_1
Genes (2308): MORC4 ZBTB33 HMGB2 SINHCAF MANEAL PHLDA2 BRF2 DCTN5 PCM1 ZSCAN21 RBMXL1 GOLT1B ORC2 IPO9 LSM12 QRSL1 CD63 ABCE1 ADAM15 TMEM53 TUSC2 CEACAM6 HJURP CPSF3 CYB561 POLR2B TLCD1 USP5 NEMP1 SRD5A3 RCN2 MGAT4A TSLIG2 EGLN3 MARS1 ACYP1 TMEM50A RND1 RPA3 PAICS GLYR1 RAB5A PTTG1 KLHL7 LIF PPP2R3C EMB WDR75 DDX18 RFC4 FANCG SLC25A20 MTIF2 POLD2 SHISA4 TMEM242 MROH6 RFFL GINS2 PSMF1 PEX11B ZC3H7A RAD51 ACSL5 MCMBP RIOK2 HDGF TTC38 UQCRFS1 TIMMDC1 CCT4 PRIM2 RCHY1 NTAQ1 NOB1 KCMF1 NEDD1 SLC39A1 HPCAL1 ZDHHC13 CCDC12 TFPI2 RNASEH2A PPP2R1B SLC35A1 HDAC1 GLCCI1 PFKM NCAPD3 VRK2 PPP1R8 TMEM45B CCNA2 ANKRD28 AAMDC GOLT1A EMD NSD3 RANGRF MTERF1 ARHGAP11A VDAC1 NUS1 NUDT2 PSMC1 WDR4 TMBIM4 SELENOI SLC41A2 SPDEF EDEM2 RABEPK COPS5 NICN1 KIAA0319L B3GNT7 MRPL42 FNIP2 SRSF3 SNRNP40 RBMX2 AKTIP MAGI3 MCM3 KPNA2 PSMD14 ASF1B COPS3 ORC5 TECPR1 METTL18 GPN3 RXYLT1 MYO19 EIF2S2 RPUSD2 ACAT2 PIGS CPOX SHROOM3 TAX1BP1 ICA1 USP28 TOP3A SMYD5 SLC30A9 ACTR3 SORD BLOC1S4 SESTD1 CEP72 SF3B3 ZBTB42 PARP2 MCM7 SYT7 CIB2 DNAJC15 CRBN NUFIP1 TUBB4B CNKSR1 TRAPPC1 SCMH1 NDUFAF6 PTP4A3 KARS1 C5orf24 NDFIP1 MDH2 BIK FKBP2 RNF19A GLRX3 PSMC4 CAND1 SPAG4 MAP3K7 AAGAB GNA13 PLAAT3 GSE1 NDUFB5 PRRC1 TMEM80 USP27X CEP85 PSIP1 TCAIM KRR1 USP40 NKX2-1 USP42 LMO7 CCNG1 TIMM8A VKORC1L1 CAMK2G NUP42 ADIPOR2 IRAK2 RAD17 B4GAT1 XPOT VAPB LIN52 KGD4 PEX3 ACD HSD3B7 SFXN1 FBXL15 MIER3 PPIH CEP89 ZNF507 KPNB1 RPS6KA3 TOR1AIP2 SHTN1 HNRNPC CCPG1 MED10 TMEM205 TP53RK NOCT DBF4 PAIP1 SUV39H1 RLF CDK2 EIF2B3 TOMM22 FAM114A1 TSN UNC13B MMP12 SNRPD1 TRUB1 CEBPG GLRX5 MISP GNG11 TMED5 EIF4EBP1 NHLRC3 RAD1 CANX KCTD3 NOC3L SMURF2 TEX30 SIX2 SSB ASL HMGCR C1orf56 CALCOCO2 MCU GTF2H1 AGR2 CAPN5 EFTUD2 FOXRED2 CCNB1IP1 ALG6 ZSWIM7 GGCT PPID NTHL1 PDCD2 TSPAN8 CSTPP1 STRADB LMAN2 APOO SMARCA1 PPIL4 TFCP2L1 CABLES1 GDE1 B4GALNT4 NOP58 APEH MST1R POFUT1 NOP56 GLB1 FGG GCA TGIF1 GTPBP4 CENPQ EIPR1 SLC7A5 ZNF146 CFAP20 STK16 DNAJC3 GINS1 DNAJA3 GLS ISY1 SLC25A15 RARS2 BZW2 SUPV3L1 CSTF2 POLD4 ESCO1 TMEM106C NMD3 TMEM41B TMCO4 LSM14A HILPDA TGIF2 ZYG11B COPS6 CYCS PDCD2L DSG2 TEX264 RFWD3 C5orf22 TUBD1 PAFAH2 ZBTB35 SHROOM1 AGBL5 TAPT1 PDXDC1 SMIM14 ERBB2 POLA2 SPOP TESC TOR3A SLBP ANO10 RNF8 S100P ZNF672 NOP2 SLC25A36 SENP1 MED7 HNRNPLL MBD4 EGFL7 ELF3 GLE1 SLC25A38 CD46 GRAMD2B ZNF467 PLEKHA7 PAWR CAPZA1 LFNG WDR3 MRPS18A DOLPP1 LIN9 TRIQK LAMTOR2 HINT3 SNRPD3 HERC4 DYNC2I2 GFER BAG4 STARD7 LYPLA2 NAA15 NICOL1 ADRM1 SLC30A5 PTGES2 POLR3F CYB561D2 SRI GTF2H3 UTP18 NFATC4 RPIA HSPA9 FAM3B SPINDOC MAD2L2 SLU7 MSH2 ERAL1 ALDH3B1 KLHDC10 TUBGCP3 SIL1 ANKRD27 WDR76 PDCD10 TUBA1C RNF13 MRPL30 ENOPH1 NFIB FAM162A SLC17A5 FAM8A1 IL13RA1 RHOBTB3 SEC24A TMEM128 EIF4A3 PIMREG LARP4 DEPTOR UBXN2B LRP5 NAA20 KIF4A MAGOH POLE3 MELTF STAMBP GART POT1 NADK2 TMX4 TMA16 RGS14 UBAP2 SNRPF ST6GALNAC1 ZBTB18 NMT1 NXT1 COMMD2 ORC1 RPA1 BMF HAUS6 CEMIP2 CCDC86 CLPB PGAM5 TMEM14A ALYREF TERF1 GFM2 COPS4 COQ8A MSL2 SKIC8 U2SURP RB1CC1 MED30 TRIM69 GTF2A1 ERLIN2 EXOSC3 NUP188 KIF2C YEATS4 RIOX2 EI24 OSGEP CUL4B RECQL4 PPIL1 NADK PARD6B LACTB2 GLB1L NUCKS1 TRIM8 PRC1 HROB SLC25A16 COQ3 UBE2S MRPL35 NETO2 VSTM2L RPP40 MRPS17 VPS35L RANBP1 SMS PHF6 URB2 ATAD2 FOXN2 LASP1 ATP6V0E2 GLB1L2 INCENP NUP88 C1QBP COA7 B3GALNT1 FDPS GPD2 RHBDD3 TRMT1L KDR TIGAR CDCA3 MRPS2 PRKAB2 CCNB2 ZNF384 ZUP1 WDR45B CSE1L GSK3B H1-10 UBE2T RFC3 NIFK MUC5B SMARCD2 VRK1 JADE1 MTHFD2 SLC11A2 RNFT1 GPSM2 DCLRE1B CBX3 MED6 RAB6A DLG3 UCP2 TUSC3 NAE1 SNAPC5 SPC24 KPNA3 MNAT1 THOC5 GPATCH11 CASD1 WBP11 E2F6 EPCAM NAA35 CLDN12 NUSAP1 PPP2R5D UBE2D4 PITPNM1 FZD5 DHX36 TCP1 LLPH XRCC6 SNRPB CRLS1 LIN54 USP10 YES1 MRPL13 RPP25L CENPA GNAI3 COIL TAF2 ATG3 CENPO AURKA GOLPH3L FADS2 ANXA9 QTRT2 KNOP1 PLA2G12A MED21 UFC1 RPL7L1 YPEL3 TMEM126B USP46 PIGK NXT2 KLHL5 MOCS3 NME6 SHLD2 HMMR CDCA7L RNGTT PMF1 CDC20 POGLUT2 SPINK1 RAB33B TXNL4A COPS7A ZDHHC21 HSD17B11 MOSPD1 MRPS30 HACD3 ANAPC7 LMO3 OBI1 RASSF7 QPRT ATP5F1A LPIN2 BUD13 MRPL37 TRMT6 DNTTIP1 MRPL36 BCAS2 MIS12 IKZF5 FBXO30 SAP30 DDX20 CDCA5 GET1 SEC13 CENPU ORC3 TIPRL IDH3B HLTF CHCHD3 PRKAR1A TOR4A CTBP2 MIS18A RHPN2 TTC19 PMAIP1 TMEM50B VPS11 STEEP1 STOML2 COPS8 ATL3 EIF2S1 TMEM129 THAP11 RBMX MLLT3 LYAR FCF1 NOL10 ADISSP PSMD11 DUSP4 ADH5 ISCU CLCF1 DPM1 SURF2 TMEM38B DHRSX TOMM34 TAF11 SLC12A2 DYNC2I1 TDRKH YKT6 ASB8 DDX59 CENPF CREB3L4 NDUFA9 RNF7 CAPN13 AP3M2 FMO5 GPRC5A PAPSS2 CGN KIFC1 NUBP1 NFS1 PRPS2 ZNF33B MTHFD1 PSMB5 DNAJC9 CCNF UAP1 PHF5A ARL6IP1 IQGAP3 ZNF281 MIS18BP1 BKGD SEC23IP STX3 CRLF1 TSPAN13 YWHAE TOMM20 TK1 PDAP1 FPGS RNF115 SEM1 TMEM203 PIGM KIF13B DPY19L4 KIF22 TOMM5 HEATR1 CARS1 FITM2 WDR5 TDG SCARB1 RBBP8 CHAC2 OXCT1 MTERF3 ELP4 CRLF3 FOXP4 ARHGAP12 PSPH MTHFR MND1 WRAP53 TARS1 ILF2 CPD FN3K OTULIN PCLAF CASP3 UBE2N ARRB1 TMC5 CCNC HSF2 TCTN3 CHMP7 NUP54 HID1 TNPO1 PCTP ESF1 C2CD2 TSR1 RYK OSBPL11 FES PLEKHA6 PRTFDC1 FASTKD1 SLC30A1 STK32C PRPF4 GMPS ARMC1 TMEM177 MTFR1 TSPAN12 ACP1 PCNP OTULINL EVA1A TYW2 CFB MAZ KNSTRN EEFSEC INSIG1 C6orf120 UFM1 MAGOHB SLC37A1 ENY2 TMEM125 ACOX1 ZNF207 PHLPP1 UBE2V2 PDK1 ECT2 RRP9 DNM1L PWP1 MRPL51 MTCH2 SLC35D2 CRIP2 ZP3 IMMT ZDHHC16 MRPS11 CNPY2 SLC25A17 BRIX1 SLC39A14 HMCES TXNRD2 MOCS2 PTGES3 NUP155 PLEKHF1 TOP1 CRACR2B RSRC1 SUOX CCNE1 GPN1 ARK2N NAP1L1 SLC25A33 TMED4 KCNK5 TBC1D23 GFM1 PGK1 UNC93B1 YRDC ENOX2 RMP24 PRMT5 MLF1 PRPSAP1 RUFY1 PSMD12 NDUFAF4 WDR43 EMG1 PECR GTF2A2 DDX1 CNOT9 GPI AIFM2 TENT4A MARS2 ANG EFNA5 NUP133 SNX12 PHTF2 GOT2 PCCB NR2F6 SLIRP B3GALNT2 DNAJC12 XRN2 SSR4 TXNL1 FBXO22 SIRT1 DDX50 CRB3 RAE1 MYO6 SKIC3 CCDC77 CSTF1 SNRNP27 PPP1CC GNG5 APOBEC3B STRBP GDAP1 PSME3 NSA2 ZDHHC9 MOB4 MEF2D SEC22C ATG5 MMP15 SNTB1 ACADM DCTN3 THAP12 REXO4 SYS1 FANCI CENPM CSNK2A1 TROAP DDX39A USP3 RTN4IP1 TXNDC9 PGPEP1 RPS6KC1 RBPJ SPATS2 NOL4L SNX21 PAG1 TRIB3 GLMN RFC5 FAM174B MTIF3 PACC1 DONSON CMAS ERP27 GRPEL2 STIP1 SMG8 RBM47 SPCS2 TCEAL1 PSMC6 DDX10 KRIT1 CACYBP MSANTD3 WDR89 ENPP4 ATF5 DCPH1 RNF170 NUDT16L1 CDKN2D C1orf198 CRIPT MTHFD1L TMEM39A CLDN7 CACNB3 XRCC5 WDR55 DUT SEC22B CYRIB MRPS12 HOXB7 CLDN4 MYBL2 SRSF9 SKP2 TM7SF2 TIMM22 INSIG2 MARVELD2 MTFR1L FKBP4 RAB15 ADSL SLC60A1 AK2 MCM5 PGRMC2 DDAH2 MRPL19 FAHD2A POLR1F SPATA13 CSNK2A2 CCDC71 CD99L2 SPSB2 RASSF3 ADCK2 BRI3 TMX2 CUL2 COMMD8 PLK1 USP38 SLC7A2 PCSK1N TXNL4B SLC25A1 UBE2G1 USP1 RAMP1 PSMA1 ALKBH2 ADGRG6 TFG IPO8 SH3RF1 ZNF143 NDUFAF7 NELFCD KNTC1 TSTD1 CCT3 FNTA RAD54L DDAH1 HDHD5 SLC12A8 PRPF40A HSP90AA1 VCF1 PSMA4 TMEM245 ALAS1 PPM1G ERI3 SMCO4 PARD6A SCCPDH PCBD1 GTPBP8 TMPO LCLAT1 CDK2AP1 CD2AP TJP3 LLGL2 LRRC58 AGA SNW1 CTBS PPIF LZTS3 EPOR DSCC1 AZGP1 SDSL SEH1L CPT2 NOAZFP FHIP2A RAN GPBP1 SPCS1 STAM2 MRPS35 LYSMD3 SMIM22 ZBED8L EMC8 TIMCC SAMD4B ADSS2 MMAB MACC1 ABCF2 VMA12 OCIAD2 CHORDC1 STK39 WRNIP1 SNX25 MRPL18 ADNP2 ALDH7A1 RAB7A CYB5R4 UBE2A CIT CDC25B DBNDD1 SIRAL1 DDIT3 DHCR7 QSOX1 STARD4 ARF1 USP14 RAD51C HMGB1 SYTL3 TFDP1 CHEK2 GMPPB CPSF4 TMEM267 SLC25A23 CDC123 NDUFB6 BUB1 PPCS SENP3 THEM5 AIMP2 ORC6 PTCD3 LRBA CDYL SLC7A1 MOB1A CWF19L1 FAIM ANLN FASTKD2 PPP1R7 RRP7A TRNP1 KIF21A RBM8A FH TFF3 UBE2R2 CHAF1B FAM91A1 ERLIN1 S100A13 PCMT1 LNPK TPI1 UTP6 PSMC2 NCAPH DHFR WDCP SOX12 SPIN1 LBR SUZ12 RASD1 CNDP2 OCEL1 WWC1 EXOSC2 ACBD6 TRMT10C DHDDS CADPS2 PPP1R26 PCBP4 SVIP CEACAM5 H2AC8 MSH6 MTMR11 TMBIM6 TIPIN SIGMAR1 EXOSC8 SERPINB6 CLN3 LIG3 HDAC2 MANEA THEM4 TPX2 TENT5A NPRL2 POLD3 TCFL5 PPP1R3B NAV2 PKN1 ATP6V1A GSS MAPK3 SNX30 PAK1IP1 BET1 TTC32 RPP21 PMS2 GTF3C3 DCAF17 ARFGEF3 TMEM11 RPRD1A UBR1 ZWILCH SCNN1A EXOSC9 CHKA ZFYVE16 CP TSPAN33 TMEM63A TAF6 NKIRAS2 RPF1 MFSD8 RINT1 CBX1 OCIAD1 DENR ZWINT ELK1 TIMM50 SCARB2 UBR7 METTL25B EIF3M ZNF148 TMEM167A AGPAT5 TMEM150A PSRC1 LMNB1 CCND3 COX10 TRIT1 SNRPA1 FSAF1 PSMD4 SRSF7 C1orf174 RCL1 MANF VDAC3 CCDC59 TOM1L1 RHNO1 HOOK3 UTP11 TM9SF3 KDELR3 LSM5 SLC30A6 C4orf46 CLDN3 PWWP2A SGPP1 SCYL2 CEBPZ AURKB DNTTIP2 NUDT15 REEP3 PDIA6 GADD45G ERRFI1 TRAP1 LYRM2 LDAH KIF20A CSTF3 RNPEP ARMC10 TEX10 FOXJ1 BPHL RPE RASEF NCAPH2 ARPC1B TRAM1 YWHAZ RETREG2 CKAP2L STARD3NL PEX5 CACFD1 RSPRY1 YIPF6 CIAPIN1 AGFG2 GOLM1 KIF23 UBA5 ESRP2 GNS CLDN23 TSPAN15 FAM111B TMEM219 HAUS1 MAL2 ZCRB1 TTC1 ACOT2 SIGIRR G3BP1 OSER1 TTF2 CDK16 SUCLA2 TGS1 P2RX4 ZPR1 CKS1B PCGF6 GK MKKS AVEN CCT5 AP1AR THYN1 SLC29A1 SUCLG2 SREK1IP1 PLA2G4A NCAPG2 MICU1 MACO1 MLEC FAM177A1 POLR2D GMCL1 SMIM15 ASB7 AHSA1 FBXO33 YBX1 APEX1 TMEM230 PHPT1 ODC1 PHF19 CRYZ IBTK SMPDL3B TRIM68 STARD10 SLC43A1 RGL3 PSMC5 KANSL2 PDSS1 CCDC107 TBPL1 EXOC5 DNAJC2 TBCB PNPT1 ABHD11 CREB3L2 SCAMP4 UHRF1 SNUPN MKI67 RNF5 ZBTB11 GPAT4 CCDC186 CDC40 DNPEP TTK VAPA CHCHD6 TIAL1 PURB PRSS16 CDC45 RWDD4 PIGO KLHL42 FNDC3A P3H4 FIGNL1 DBR1 FOXM1 CHMP2B RECQL TDP1 PSMG1 EIF2A GTF2F2 MRPL50 MPP7 XKR8 E2F4 CIP2A FNBP1L PRPS1 CADM1 PGAP2 NEK2 OLA1 RACGAP1 G6PD GID8 PNRC2 PCMTD1 FLAD1 ZFR TWF1 RRM1 ARPC1A TADA1 EBNA1BP2 ERBB3 POLR1E PRPF19 SLC25A4 TMEM175 DRG1 MAPK9 SNX14 CCT2 NUP37 GPRIN2 HNRNPK DCUN1D5 CNOT8 GDF15 SORT1 SPTLC1 BOD1 PPP3R1 RRP36 MTMR2 PUS7 TOPBP1 SLC75A1 MGME1 CLTA OGFOD1 MINDY3 PRMT6 CGGBP1 MIMS1 CRNKL1 STK38L SAR1A ACTR2 ENPP5 RHOBTB1 PSMB2 SH3YL1 QSER1 CDCA8 MRPL3 SUB1 SLC25A40 RTKN SLC4A2 MBIP ZBTB10 RLIG1 ALG5 CPNE1 APTX WDR77 DTYMK TMEM170A NUP35 PDIK1L OCLN CCDC34 MED27 ALDH6A1 DAPK1 UFD1 UMPS ARHGEF2 HPRT1 OSBPL9 MYO5C LIPH MAPKAP1 TPCN1 PLS1 WDR70 RARA RAPGEF2 MRFAP1L1 LIFR MTNAP1 NHERF2 PNKD TPRKB TMEM9 LLGL1 BSPRY RFC2 TRNAU1AP ACLY B3GNT2 SKA3 SUMO1 C9orf78 PRIM1 ST7 E2F1 PLEKHB1 TMEM62 RPAP3 SHMT2 GLT8D1 GLOD4 TRAK2 PGM1 TFDP2 BYSL PRAME CANT1 NIP7 PTPN18 RPP30 RPP25 FIP1L1 ABCD3 DEK KLHDC2 PHYH SLC50A1 FXN TIMELESS FAM149B1 QNG1 NCBP1 NCK1 PDHA1 MIB1 RDH14 INTS13 GTF2E2 PRSS8 HMGCL MCM2 PSEN2 RCC1 TATDN1 MRRF NECTIN2 TPRA1 COX11 ERGIC1 BUB3 FANCL RINL CCNB1 USP25 GUSB UBE2Z MGST1 MIA3 ANAPC5 VANGL1 POLR1C MGST3 MCM4 CMTM4 SDE2 RMI1 TMEM263 SLC49A3 SHCBP1 MPDU1 GTF2E1 RNF26 TXNRD3 DCAF13 MCM8 UBQLN1 H2AX LRRC40 TUBG1 IQCB1 SLC25A32 RRP15 ANP32B DDX52 NUP107 FAAH STX18 ADCY6 GABARAP DNAJC14 ZCCHC3 TMEM69 PKMYT1 PPME1 MMADHC PHGDH PRMT3 ZC3HC1 STMP1 ALDOA PLXND1 GPR160 TP53I3 GAB2 AMMECR1 EID2 PRKAB1 GEMIN4 IL6ST MPLKIP CTSA NRP1 NUP160 HBS1L GOLM2 PALB2 PITPNC1 NDUFS6 LTV1 ECHDC3 UBE2C SAAL1 MCM6 MAGED2 DIPK1B CDC5L MEPCE FAAP24 RBSN POLR1B GALM MICU2 INTS14 ARMC8 YARS2 SPRTN PDCD5 ELP3 MRPS16 SUPT16H TULP3 FAM107B ACSF2 RAB2A DCK PARP1 HMGB3 PRKAG1 SMNDC1 SMARCB1 PSMD7 TPD52 XPO5 UBE2O NSFL1C EIF5A MPZL3 UBA6 CRELD1 POLR2L TACC3 RMI2 NDC80 SYVN1 CLIC6 DTL LSM6 SNRNP35 AACS ATP2C1 RAD51AP1 HNMT PSMA2 MTPAP YIF1B PRR15L PIK3R4 CCDC51 SKA2 MUC1 SEC11C NUF2 SNRPB2 PDHX MGMT HMGA1 RRM2 SLFN13 PARP8 H2AZ1 HSDL2 LSM1 NCAPD2 OIP5 MGRN1 CENPN AHCYL1 TFB2M CZIB DALRD3 SEC22A AGPAT2 C19orf47 RNF146 IARS1 FLOT1 YDJC TYMS MELK CKLF GRAMD1A HMGXB4 KATNA1 ADA HNRNPL SLC5A6 ETF1 PNPLA2 ASNS RBM3 NOL11 THUMPD1 DPAGT1 PAPOLG INTS7 GATC OPN3 IMP4 SEC24D UBE2E3 CEBPB THUMPD2 TMEM237 NABP2 CIART EOLA2 TRIM5 KPNA4 PALS1 CEACAM1 ASH2L HNRNPAB LPCAT1 TSEN15 MRPS25 TOP2A TUBB ZDHHC6 ACBD4 DOP1B ABCC3 PON3 ARL13B C1orf210 TTL MYNN INPP5B OVOL2 SELENOT DPH2 ZC3H15 NKRF NCKAP1 NANP HSPD1 CNPPD1 ACAD9 DVL2 PHC2 TOMM40 ANTKMT ENO1 SLC35B4 HSPA1B ACAD8 RUSF1 TFAM SLC35E2B GMPR CAPRIN1 STT3B TOMM70 API5 MARCHF7 PSMB7 SLC68A1 COPB2 HCCS DECR2 TAF12 LRATD2 HECTD3 DLGAP5 HNRNPA1 KRT18 PPAT RPL39L PON2 PAK1 SYNE4 ARF4 MORF4L1 DDX21 FCHO2 NIPSNAP1 CDK8 EIF3K NUDT21 NUP93 MASTL CMSS1 SACK1E CDCA4 HPN ATXN7L3 UNC119 ETFA MAIP1 GGCX RBM4 FAM114A2 TRIB1 THAP7 GBA1 MAD2L1 SLC12A7 ZNF121 FAF1 MRPL2 PTER SMIM10L1 KIT C8orf33 SH2D4A RCCD1 RAD21 PRKAG2 MRPL15 TCTA SLC25A3 RER1 MRPS22 SSRP1 CDH24 MPC1 FAM20B RYBP PUM3 TEAD4 GMNN LZTFL1 LRRC20 USP39 XIAP LIG4 HYAL2 UBALD2 RAMAC ZMYND19 ACO1 CDK1 GORASP1 QSOX2 EXOC6 NRM ENTR1 KPNA1 NOL8 TMT1B ANKEF1 MEAF6 KIF11 CTSV ERH NTPCR DGKD SPATA2L ZBTB5 YBEY UNG SEPHS1 KIF18B CCNG2 PRIMPOL ISCA1 SOAT1 CDC27 COG2 CDR2 URI1 TP53I11 TCF19 GOLGA7 MRPS10 SPICE1 PCNA HSPA14 DYNLL1 VTA1 EIF3B CDKN3 MLF2 PSMA3 HSBP1L1 AMIGO2 FASTKD4 YIPF1 TBP SMC2 CCNJL TEDC2 INTS2 UTP4 CDC7 YWHAQ NUDT1 KLHL12 DUSP23 TADA2B TIMM21 RBBP7 CTNS MEX3C SCD VPS26A CHAF1A TRIP13 NLE1 PTP4A1 DR1 TADA2A PPIA LEMD3 ILKAP CEP55 MLPH UCK2 UBL4A PCBP2 NT5C2 LRR1 B4GALT2 CASP6 AZIN1 WDR12 C1GALT1 UPRT PTTG1IP PI4K2B IFRD1 POP4 ACOT7 DTD1 PDHB RMP64 GCC2 CFL2 SRP68 ENTREP3 NSDHL CNBP DNALI1 LIN7C NARS1 COX18 NUDT3 SLC25A26 FAM217B SERBP1 CDKN1C CKAP4 AP2A2 TMX1 POP7 RTN3 IPO5 CBX2 RPF2 METAP2 STRAP SLC19A2 ZNF706 CTBP1 B3GNT3 TMF1 GCFC2 RRP8 SMIM20 DDX19B TRMT61B M6PR HENMT1 SH3BGRL2 SLC16A4 SPDL1 STMN1 ARFIP1 PPP4R3B R3HDM1 MORF4L2 WRN SPAG1 ARL6IP6 ZNF202 CDT1 FARSB HAT1 TCIM PXMP2 DARS1 PHB2 OTUD6B TIMM23 CDK2AP2 MEST SF3A3 FAM220A RPN1 DERA DAP3 ACAT1 ADO CXXC5 QPCT ZKSCAN5 GYG1 WSB2 NEU1 RAB17 ESYT2 FAAH2 ACTR6 RPL17 MSRB2 PPP1CB RHOU ZFAND2B SLC39A6 BCCIP EXO1 ATG16L1 TMEM92 HEATR5A ABITRAM NOP16 ZNF710 AIRIM STK26 PTP4A2 SACK1D XPO1 YWHAG UBA2 MRPS6 ASCC1 VCP HSPH1 KLHL2 NAA50 PFDN2 UTP15 RBM17 GTSE1 C1GALT1C1 KRT7 NRAS ALG1 WDR54 NCOA7 PBK GLMP REEP6 AP1M2 RUVBL1 CCSAP EIF2B1 TC2N SLC43A3 EMC1 HMBS SUV39H2 CENPW DARS2 C1D HNRNPF PM20D2 GALE MLLT11 ASF1A ARL5B PRR13 PA2G4 NDC1 CKS2 NEK6 ACTR1A POLDIP2 CMTM8 SET CDC6 GAPDH VEGFB RNF138 CERS2 ANKRD13C GEMIN2 TTC27 CCT6A LANCL1 TMEM185B ZNF33A SLC25A37 SLC44A3 PDK3 CKAP2 GCHFR BPIFA1 MPHOSPH10 BUB1B RFK SMIM13 ODF2 FHOD1 SPRING1 HMGN4 CCDC6 CENPH KIAA0232 SDHAF3 PABIR2 PDK4 DNAJC1 INPPL1 PXYLP1 C17orf75 UCHL3 PSMB1 ABRACL FERRY3 ERGIC2 SNRPE APEX2 RNASEH1 CCNT1 TMEM183A GNPDA1 SEL1L3 TAF1B KRTCAP2 CLNS1A SIRT5 CDKN2A PIGF TTI2 C12orf43 MRGBP NUP205 UQCC6 ST3GAL5 FGD1 FBL ATF4 LRRC42 MIEF2 DDX56 WTAP KATNBL1 STC2 TMEM135 GMPPA C1orf53 RAD23B DTD2 NFYB DSN1 PDCL3 NDUFAF3 AATF TUBA1B CTNNBL1 RNF2 FBXO5 ELAPOR1 SPC25 NCAPG COP1 SSBP1 CHAC1 GGH SMU1 UGT8 ATR SKA1 SYF2 SQLE PFKFB4 ABHD10 SRSF2 RBL1 NAP1L4 TLE2 PWWP2B WDHD1 FAM53C FOXRED1 VMA21 PFN2 SRPRB BIN1 ACAA2 GARS1 EPB41L5 MIX23 LRPPRC UBE2L3 GGPS1 PNO1 SLC44A4 CTC1 DDX28 TREM1 SPAG5 MRPS9 DHX33 KIF3C DNAJC10 ASTE1 CYC1 STEAP1 INTS8 SLC33A1 PRKRA FEN1 CTPS1 PIGW RMND5B TPGS2 SNX4 PGAP6 SMC4 G6PC3 CCT7 CAPN8 ZNF74 DPY19L1 CLDND1 NT5E FOXA1 SAPCD2 SMYD2 CHEK1 ISOC1 RORC NGDN MRTO4 BIRC5 PSMD8 PRPSAP2 POGLUT1 ZW10 GTF3C5 SRPK1 MAPRE1 LDHA CEBPZOS BPNT1 CHRAC1 NUDT19 NECAB3 RAB10 MED11 PSMD3 FAM13A EPC1 PLOD2 IL17RC SYNCRIP MZT1 UBXN2A COX5A ZNF3 TRIM37 AKIRIN2 FOXK2 ATP5F1B NIF3L1 PPHLN1 MAK16 SAE1 SSX2IP CDK4 EPHX3 ERLEC1 CDC23 HSP90AB1 FGFRL1 NUCB2 MINDY1 DUSP11 PSAT1 LZIC C2orf69 NUDCD1 NSUN2 UBAC1 HSPA4 DCLRE1A ODR4 UMAD1 SAR1B GFPT1 RIOK1 PSMD10 PRELID3B PTMA AFG2B PRR11 VBP1 CDCA7 CCSER2 DKC1 AFG3L2 POC1A ATF1 SNU13 ACBD5 METAP1 DAP ELMOD2 MED20 NUP43 IP6K1 SLC38A1 VWA1 EZH2 STK35 CMPK1 FAM50A AK4 DDT FA2H P4HTM
